Paper: PMC4231871
Source: Rummagene, which extracts columns of genes from supplementary tables. Genes are given as human symbols even where the study used another organism, and not in the table's order.

Column: v1.xml-Table_2-Gene
Genes (5): ZFHX3 PITX2 HDAC9 ABO NINJ2
